Paper: PMC4486424
Source: Rummagene, which extracts columns of genes from supplementary tables. Genes are given as human symbols even where the study used another organism, and not in the table's order.

Column: 12935_2015_Article_197.nxml--Unnamed_1
Caption: to cancer, and comprised a set of genes that could be successfully clustered (Figure **3**)  Genes down-regulated in the pediatric Wilms tumor compared with normal tissues adjacent to cancerous tissueCDKN2BFOXC1HOXA4CDH1WT1ID4HOXA3JUNCASP8CDKN1AID1DKK3TP73MEIS2PCNATIMP1
Genes (16): HOXA3, ID1, ID4, CDKN1A, JUN, MEIS2, PCNA, CASP8, TP73, CDH1, DKK3, HOXA4, CDKN2B, FOXC1, WT1, TIMP1
